Paper: PMC2848042
Gene lists read by software from the paper's tables and supplementary files (Rummagene). Names were converted to human gene symbols, whatever the organism studied; row order is not kept.

Column: 1471-2334-10-35.nxml--Number_of_question
Caption: or always adopt practices to reduce the risk of HAIs are reported in Table **3**  Healthcare workers who often or always adopt practice to reduce the risk of health care-associated infectionsD10D3D6D2D5D1D4D9D7D8
Genes (6): DIO3, UBA7, ACKR2, CENPX, MAB21L3, DIO2
